Paper: PMC6424882
Gene lists read by software from the paper's tables and supplementary files (Rummagene). Names were converted to human gene symbols, whatever the organism studied; row order is not kept.

Column: fonc-09-00138.nxml--Gene
Caption: 1 (FPR1). Detailed information about top 10 up- and down-regulated DEGs was listed in **Table 2**  Top 10 up- and down-regulated DEGsIBSPMMP9MMP13OMDCTSKTNFAIP6SATB2OLFML2BEDIL3PCOLCEDHRS3ASS1RIPK4VIMCSPG4RNF114NDRG2ITGB8SLC6A6FPR1
Genes (20): ASS1, CSPG4, CTSK, DHRS3, EDIL3, FPR1, IBSP, ITGB8, MMP13, MMP9, NDRG2, OLFML2B, OMD, PCOLCE, RIPK4, RNF114, SATB2, SLC6A6, TNFAIP6, VIM
